Source: Rummagene, which extracts columns of genes from supplementary tables. Genes are given as human symbols even where the study used another organism, and not in the table's order.

Genes (11): MITF TYR GSR DIO3 ACACA FASN ACKR2 ACACB ACLY SREBF1 MAB21L3
Column: pbio.3001634.s011.xlsx-S2_Fig-S2_Figure_Data_Quantitation
Caption: ANOVA is applied F(2,6) = 5.288, p-value = 0.0474. Quantitative data are provided in **S2 Data**  Data underlying panel Supporting information S1A, S1B, S1F, S1H, S1J, S2A–S2F, S3A–S3C, S3E, S3F, S4B, S6B, S6C, S7A–S7C, S8A–S8C, S8E, S8F, S9A, and S9B Figs.(XLSX)  Click here for additional data file

Paper: PMC9116682
